Paper: PMC7165319
Source: Rummagene, which extracts columns of genes from supplementary tables. Genes are given as human symbols even where the study used another organism, and not in the table's order.

Column: 3896263.f6.xlsx-List_of_AA_outlier_pool-AA_outlier_pool
Caption: Table S2: sheet 1: relative abundances (iFOT) of discovery dataset; sheet 2: relative abundances (iFOT) of validation dataset; sheet 3: list of 287 outlier proteins in the AA group; sheet 4: list of 322 outlier proteins in the CON groups; sheet 5: list of 151 outlier proteins that are significantly different between AA and CON groups  Click here for additional data file
Genes (283): ACADL, ACE2, ACOT1, ACOT9, ACP3, ADIPOQ, AGPAT5, AGT, ALB, ALOX5AP, AMY2A, AMY2B, ANGPTL2, AOC1, APMAP, APOC1, APOC2, APOC3, APOD, AQP1, ARHGAP29, ARHGDIB, ARL8A, ARL8B, ARSA, ART3, ASAP2, ASPH, ATP1A1, ATP1B3, ATP2B4, ATP5F1D, ATP5ME, ATP5MG, ATP5MK, ATP5PB, ATP6V0A4, AZU1, B2M, BAG3, BCAP31, BLVRB, C12orf75, C3, C4A, C9, CA1, CALML3, CALU, CAMP, CAT, CCNYL1, CCT3, CDC50A, CDIPT, CEACAM5, CEACAM7, CEACAM8, CEP162, CFB, CISD1, CLCN7, CLTA, CLU, CNTLN, COA3, COL1A2, COMP, CORO1A, COX4I1, COX7A2, CP, CRP, CRTAC1, CTSG, CTSH, CTSO, CTSZ, CUBN, CYB5A, CYP4F3, CYP51A1, CYSTM1, CZIB, DAD1, DDAH2, DERL1, DHX9, DMD, DNASE1, DOCK4, DPP4, DPP7, DPT, DSG2, DYSF, EBP, ELANE, ENPP7, EPB41, F10, F2, FARP1, FCN2, FGA, FGB, FGG, FGL1, FTH1, FUCA1, FXYD2, GAA, GALNS, GALNT10, GHITM, GLDC, GMFG, GNS, GOLM1, GPR180, GPX3, GSTK1, GUSB, HBB, HBD, HCK, HLA-DRB1, HLA-DRB3, HLA-E, HNRNPA1, HNRNPA2B1, HP, IER3IP1, IFT25, IGSF8, IL36A, ILF3, ITGA6, KLK1, KRT14, KRT31, KRT75, KRT85, LAMB1, LAMTOR4, LBP, LGALS3BP, LGALS9, LIMA1, LMAN2, LMBRD1, LMNA, LPCAT2, LPCAT3, LRG1, LRP2, LRTM3, LTB4R, LZTFL1, MACF1, MAPK3, MB, MCU, MECP2, MFSD12, MFSD8, MGST2, MGST3, MIA2, MPDU1, MPO, MSMO1, MT-ATP6, MT-ND1, MT-ND4, MYDGF, MYH9, MYO3B, NAGLU, NDUFB10, NDUFB11, NDUFB3, NDUFB5, NDUFS4, NEK9, NID1, OGFOD3, ORM1, PARVA, PDE4D, PDZK1IP1, PFN1, PLG, PMM2, PPL, PROCR, PRTN3, PTPRG, RAB11B, RANBP1, RARRES1, RCN1, RCN2, RNF213, RPL13A, RPL18, RPL35A, RPS6, RRBP1, RTN4, S100A12, S100A13, S100A16, S100A6, SAA1, SASS6, SECTM1, SERPINA1, SERPINA3, SERPINA6, SERPINA7, SERPING1, SGSH, SHBG, SIRPA, SIRT5, SKIC2, SLC12A1, SLC13A3, SLC16A3, SLC16A4, SLC17A5, SLC25A11, SLC25A20, SLC25A4, SLC2A3, SLC31A1, SLC34A2, SLC35F2, SLC47A1, SLC4A1, SLC4A4, SLC5A1, SMIM1, SMIM22, SMIM24, SMIM5, SNX18, SOD2, SPART, SPRR3, STOM, STOML3, SUMF1, SYNE2, SYNGR2, TF, THBS1, TIMM44, TMEM165, TMEM245, TMEM40, TMEM67, TMPRSS11E, TMSB4X, TSPAN7, TSPAN8, TSPO, TTR, TXN, UBA7, UCHL1, UNC13B, UNC80, UQCR10, VAMP7, VAV2, VIM, VMO1, VPS37C, VTI1B, VTN, ZNF185

Column: 3896263.f6.xlsx-List_of_CON_outlier_pool-CON_outlier_pool
Genes (316): A1BG, ABHD14B, ACADM, ACE2, ACO2, ADD1, ADD3, ADPRS, AFM, AGT, AHCYL1, AK1, AKR1D1, ALB, ALOX5AP, AMY2B, ANGPTL2, APOC1, APOO, AQP1, ARF5, ARL8A, ARSA, ART3, ASAH1, ASPH, ATP5F1A, ATP5F1B, ATP5ME, ATP5MK, ATP5PB, ATP5PD, ATP6V0C, AZGP1, AZU1, B2M, BCAP31, BLVRA, BLVRB, BPNT1, BRI3BP, C3, C4A, C9, CA1, CA3, CALR, CAT, CDH6, CDIPT, CDK5RAP2, CEACAM5, CEACAM6, CEACAM8, CFB, CFI, CHI3L1, CIAO1, CILP, CISD1, CLEC4G, CLMP, CLU, COL1A1, COL1A2, CORO1A, COTL1, COX4I1, COX6C, COX7A2, CP, CPN2, CRP, CTSC, CTSD, CTSH, CTSZ, CYB5A, CZIB, DAD1, DDAH2, DMD, DNAJC5, DNASE1, DPM1, DPP7, DPT, DSG2, DTYMK, EIF5A, EIF6, ELMOD2, EMC2, EPB41, F2, FARP1, FCN2, FCN3, FDX1, FGA, FGB, FGG, FGL1, FKBP1A, FLVCR2, FN3KRP, FTH1, FTL, FUCA1, FXYD2, GAA, GALC, GALK1, GALNS, GBE1, GDF15, GGACT, GLS, GLUD1, GMFG, GNS, GOLGA7, GPR180, GPX3, GRPEL1, GSTK1, GSTT1, GUSB, HBB, HBD, HDHD5, HEXB, HLA-A, HLA-DRB1, HMGCS2, HNRNPA0, HNRNPA1, HNRNPA2B1, HP, HP1BP3, HSD17B10, HSPA1L, HSPA6, HYI, IDH2, IFITM1, IFITM3, IFT25, IGFBP7, IGLL1, IGLL5, IGSF8, IQCC, ITIH4, JMJD8, KDELR2, KLK1, LBP, LGALS3BP, LMAN2, LRG1, LRP2, LYVE1, LZTFL1, MB, MCU, MFSD1, MFSD8, MGAM, MGST1, MGST2, MGST3, MPC1, MPO, MPST, MSMO1, MT-ATP6, MT-CO1, MT-ND1, MT-ND4, MTCH1, MTX2, MUC13, MYDGF, MYO1F, MYO3B, NAGLU, NDUFB10, NDUFB3, NDUFB5, NDUFS2, NDUFS3, NDUFS4, NID1, NT5C, NUTF2, OCIAD2, OGFOD3, OLFM4, ORM1, PCCB, PDHA1, PDHB, PDHX, PDP1, PDPR, PGLS, PHB1, PHPT1, PIN1, PLG, PLGRKT, PMM2, PNKD, PNPO, PRDX4, PRDX5, PRMT1, PROCR, PRPS1, PRSS2, PRTN3, PSMA7, PSMB2, PSMB9, PSMF1, PTGES2, PTGR3, QNG1, RAB11B, RAB4B, RAB9A, RBP4, RCN1, RDH13, REG1A, REG1B, RHOT2, RPL10A, RPL12, RPL13A, RPL15, RPL18, RPS13, RPS14, RPS25, RPS6, RPS9, RTN4, S100A16, SAA1, SCRN2, SECTM1, SERPINA1, SERPINA3, SERPINA6, SERPINA7, SERPINC1, SERPING1, SGSH, SH3BGRL3, SIAE, SIRPA, SIRT3, SIRT5, SLC16A4, SLC17A3, SLC17A5, SLC22A12, SLC23A1, SLC25A11, SLC25A20, SLC2A3, SLC34A2, SLC47A1, SLC47A2, SLC4A1, SLC5A1, SLC5A2, SLC5A9, SLC6A19, SMIM1, SNRNP200, SPON2, STOM, STX4, SUCLG2, SYNGR2, TF, TIMM44, TIMM50, TMBIM1, TMEM106B, TMEM126A, TMEM14C, TMEM245, TMEM40, TMSB4X, TPM4, TPMT, TSPO, TTC38, TTR, UBE2K, UBE2L3, UCHL3, UQCR10, UQCRQ, VAMP3, VAMP7, VAMP8, VAPB, VIL1, VMO1, VTI1B, VTN

Column: 3896263.f6.xlsx-List_of_significantly_diffenent-Significantly_different_proteins_between_AA_pool_and_CON_pool
Genes (150): ABHD14B, ACADL, ACOT1, ADD3, AHCYL1, AOC1, APOC1, APOC2, APOC3, AQP1, ARHGAP29, ASAH1, ASAP2, ASPH, ATP2B4, ATP5MG, ATP5MK, ATP6V0A4, ATP6V0C, BAG3, BLVRB, BPNT1, BRI3BP, C12orf75, C4A, CA3, CALU, CAT, CCNYL1, CDK5RAP2, CEACAM6, CEP162, CFI, CIAO1, CILP, CLCN7, CLTA, CNTLN, COA3, COX7A2, DAD1, DERL1, DHX9, DNAJC5, DOCK4, DPM1, DPP4, DTYMK, DYSF, EIF6, EMC2, FDX1, FLVCR2, FN3KRP, FTH1, FXYD2, GALK1, GBE1, GDF15, GHITM, GOLM1, GPX3, GSTT1, GUSB, HLA-DRB3, HLA-E, HSD17B10, HSPA6, HYI, IER3IP1, IFITM1, IFITM3, IGLL1, ILF3, ITGA6, LAMB1, LBP, LIMA1, LMBRD1, LRTM3, LYVE1, MGST1, MGST2, MIA2, MPDU1, MPST, MT-ND4, MTX2, MUC13, NDUFB11, NUTF2, OCIAD2, PARVA, PDE4D, PDHX, PHB1, PHPT1, PLGRKT, PRMT1, PRPS1, PRSS2, PSMA7, PSMB2, PSMB9, PTGES2, PTGR3, RAB11B, RAB9A, RANBP1, RCN2, RDH13, REG1A, REG1B, RNF213, RPL12, RPL35A, RPS13, SASS6, SECTM1, SIRT3, SKIC2, SLC12A1, SLC13A3, SLC25A4, SLC31A1, SLC35F2, SLC47A1, SLC47A2, SLC5A1, SLC6A19, SMIM1, SMIM22, SMIM5, SPART, SPRR3, STOML3, STX4, TIMM44, TIMM50, TMEM14C, TMEM165, TMEM67, TMSB4X, TSPAN7, TXN, UBA7, UBE2L3, UNC13B, UQCRQ, VAMP3
